Gene lists read by software from the paper's tables and supplementary files (Rummagene). Names were converted to human gene symbols, whatever the organism studied; row order is not kept.

Genes (44): VEGFA, RXRB, CLDN5, SLC7A1, LRP1, GAPDH, CDH5, ABCB1, FBN1, CLDN12, TJP1, CTNNB1, VCAM1, TFRC, CLDN11, B2M, APOE, ACTB, VIM, CLDN6, ICAM1, JAM3, ABCG2, PPIA, CLDN4, MCAM, CLDN9, CLDN3, MARVELD3, CLDN25, MFSD2A, SLC2A1, LSR, PECAM1, INSR, CLDN7, VWF, OCLN, F11R, CLDN1, AGER, SLC16A1, SLC7A5, CLDN14
Column: KTIB_A_2610016_SM4595.docx-0-Genes_Treatments; KTIB_A_2610016_SM4595.docx-1-Genes_Treatments; KTIB_A_2610016_SM4595.docx-3-Genes_Treatments

Genes (46): CLDN25, VWF, SLC16A1, JAM3, CLDN1, CLDN9, VIM, TFRC, CLDN8, PPIA, B2M, ABCG2, CLDN10, CDH5, SLC7A1, ACTB, VCAM1, FBN1, PECAM1, CTNNB1, SLC7A5, VEGFA, MCAM, AGER, CLDN7, CLDN5, OCLN, CLDN12, ICAM1, F11R, LSR, SLC2A1, GAPDH, MFSD2A, LRP1, INSR, ABCB1, APOE, CLDN3, MARVELD3, CLDN14, CLDN4, CLDN6, CLDN11, RXRB, TJP1
Column: KTIB_A_2610016_SM4595.docx-2-Genes_Treatments

Paper: PMC13540092
